Paper: PMC3108232
Gene lists read by software from the paper's tables and supplementary files (Rummagene). Names were converted to human gene symbols, whatever the organism studied; row order is not kept.

Column: 1753-6561-5-S4-S36.nxml--Symbol
Caption: The results of the candidate gene analysis are presented in Table **1**  Positional and functional candidate genes associated with innate humoral immune responseBLNKCARD11CASP7CATCD59CD7CD82CIITACXCL12FADDFASFGF10FGF8FOSIGSF6IL20RBIL21RIL31RAIL4RIL6STIL9RJAK2LITAFMAP2K3MAP2K4MAP3K1MAP3K 13MAPK8 IP3NFKBIAPDCD4RAG2RBP4SOCS1TCF7L2TGFB3TNFRSF13BTRAF6TRAF7
Genes (36): CD59 IL31RA LITAF TRAF6 FGF10 IGSF6 CAT RBP4 BLNK IL20RB IL21R JAK2 MAP2K4 IL9R TGFB3 PDCD4 FGF8 FOS CXCL12 TRAF7 MAP3K1 FAS SOCS1 CD82 CD7 RAG2 CASP7 IL4R IL6ST FADD TNFRSF13B CIITA CARD11 MAP2K3 TCF7L2 NFKBIA
